Paper: PMC8284019
Source: Rummagene, which extracts columns of genes from supplementary tables. Genes are given as human symbols even where the study used another organism, and not in the table's order.

Column: 12885_2021_Article_8552.nxml--Gene_Symbol
Caption: First, the GSE63514 dataset, which comprises data of **2**  DEGs in the GSE63514 datasetKIF14TTKDDIASHENMT1CRISP3C1orf112APOBEC3BDNA2SYNGR3KIF15NUSAP1CTTNBP2TOM1CTA-384D8.35MLF1CENPEHS6ST2CCDC64BSLC5A1FAM86AAPOC1GGTLC1CITED4EPB41L3
Genes (23): SPAG5 PHYHIP CENPK RMI2 ZNF367 POLE2 CENPQ DTL C5orf34 TIPIN HMMR CRISP2 CDC25A NUF2 CDC7 KIF4A PRIM1 UHRF1 CDC6 CDKN2A ACOX2 WDHD1 SYCP2

Column: 12885_2021_Article_8552.nxml--Gene_Symbol_1
Genes (23): CTTNBP2 KIF15 SLC5A1 TTK HS6ST2 EEF2KMT APOBEC3B DNA2 TOM1 SYNGR3 MLF1 HENMT1 BICDL2 GGTLC1 CITED4 DDIAS FIRRM KIF14 NUSAP1 EPB41L3 CENPE APOC1 CRISP3
